Paper: PMC8362233
Source: Rummagene, which extracts columns of genes from supplementary tables. Genes are given as human symbols even where the study used another organism, and not in the table's order.

Column: 40478_2021_1238_MOESM4_ESM.xlsx-Supplementary_Table_S1-Unnamed_6
Caption: sequencing for case #2 (Additional file 3). Other ZFTA partners have been previously described [**4**]  Additional file 4
Genes (5): MAML2, NCOA1, NCOA2, NDP, ZFTA
